Gene lists read by software from the paper's tables and supplementary files (Rummagene). Names were converted to human gene symbols, whatever the organism studied; row order is not kept.

Genes (6): CD14, CD163, CD68, CD8A, CD4, MRC1
Column: v1.xml-Table_1-Antibody

Genes (8): STAT1, CXCL10, NFKB1, CCR5, CIITA, GBP5, MAPKAPK2, C1QB
Column: v1.xml-Table_3-Gene

Genes (15): CCL13, MMP7, FGF6, CHI3L1, IL13, IL22, CXCL13, BMP3, CD14, IL18, IL7, WIF1, CCL23, HGF, KITLG
Column: KONI_A_2755668_SM1944.docx-0-ADAM10

Genes (16): CCL25, IGFBP6, CCL15, FAS, GAS6, CXCL16, NEFL, IL34, MFAP5, BMP6, IL9, CLC, ANGPTL4, FGF9, CD209, TNFRSF14
Column: KONI_A_2755668_SM1944.docx-0-ADAM28

Genes (15): IL4, PF4, IL17B, LIF, IFNL2, MMP10, IL11, ECM1, CXCL1, FGF1, CD70, CCL18, CCL3, TIMP4, TNFSF13B
Column: KONI_A_2755668_SM1944.docx-0-ADAM-TS_5

Genes (13): TREM1, CXCL10, GDNF, CCL4, EGF, MMP12, IL17C, CXCL5, IFNL1, TNFRSF8, FGF19, VEGFD, CCL19
Column: KONI_A_2755668_SM1944.docx-0-Adiponectin

Genes (15): MMP13, TREM2, FGF2, IL5, CCL5, EGFR, CXCL11, IL17D, FLT1, TLR2, CCL2, TGFBR3, BDNF, CXCL6, CD40LG
Column: KONI_A_2755668_SM1944.docx-0-AITRL_GITR_Ligand

Paper: PMC13757596
